Paper: PMC9710050
Source: Rummagene, which extracts columns of genes from supplementary tables. Genes are given as human symbols even where the study used another organism, and not in the table's order.

Column: 12916_2022_2668_MOESM2_ESM.xlsx-Table_S3-Unnamed_15
Caption: affected by SNPs in the loci showing concordant effects on BD and intelligence (Table S**1**)  Additional file 2
Genes (14): BTN3A2, GNL3, ZSCAN9, GOSR1, CATSPERZ, ITIH4, ZNF502, ZKSCAN8, TMCO6, GOLGA6L10, BLOC1S2, FLOT1, FBXO41, GLYCTK

Column: 12916_2022_2668_MOESM2_ESM.xlsx-Table_S3-Unnamed_16
Caption: affected by SNPs in the loci showing concordant effects on BD and intelligence (Table S**1**)  Additional file 2
Genes (18): KIAA1143, ACTG2, NEK4, SPCS1, TPRKB, ZFP57, BTN3A1, H4C13, HLA-C, GNL3, DNPH1, BLOC1S2, HMGN4, EFCAB5, TBC1D16, EIF4A3, GOLGA6L10, ITIH4

Column: 12916_2022_2668_MOESM2_ESM.xlsx-Table_S3-Unnamed_17
Caption: affected by SNPs in the loci showing concordant effects on BD and intelligence (Table S**1**)  Additional file 2
Genes (14): KIAA1143, TRIM27, SEMA3G, WDR82, NAT8, HLA-C, DNPH1, HLA-E, RRP9, RPP21, EFCAB5, VARS2, ZNF391, ALMS1
